Source: Rummagene, which extracts columns of genes from supplementary tables. Genes are given as human symbols even where the study used another organism, and not in the table's order.

Genes (8): ABCA1, ABI3, BIN1, DOP1B, INPP5D, MVB12B, PICALM, ZNF710
Column: NIHMS658091-supplement-Supplemental_Table_5.xlsx-Sheet1-Gene_Symbol
Caption: the remaining six showed a BV-2 cell-specific increase in luciferase expression (Fig. 2b and **Supplementary Table 5**)  Supplementary Table 5. Enhancers and GWAS loci validated by in vitro luciferase reporter assayListed are chromosome (Chr), starting and ending location coordinates, length, and overlap with DNase hypersensitivity sites (DHS), for each increasing putative enhancer region fragment tested. Upregulation (+) and no change (−) in enhancer activity relative to control (minimal promoter only) construct is denoted in BV-2 microglia. The effect of each (rsid designated) SNP on the activity of the respective enhancer fragment is denoted by Up, Down or No change, relative to the activity of the reference enhancer fragment sequence. ns, non-significant

Genes (485): ABHD12, ACKR5, ACP2, ACSS2, ACVRL1, ADAR, ADGRG1, ADRB2, AFAP1, AGMAT, AIF1, AKAP10, AKNA, AMPD3, AMT, ANKDD1A, ANKRD36, ANP32E, ANXA11, AP1AR, AP4M1, APBB2, APOBEC3C, APOBEC3D, APOLD1, ARAP1, ARHGAP19, ARHGAP22, ARHGAP25, ARHGEF17, ARHGEF19, ARID4B, ARPC1B, ARRB2, ATP13A3, ATP1B2, ATP5MF, B3GALT4, B4GALT1, BCL9L, BIN1, BLMH, BLTP3A, BST2, BTBD1, C11orf21, C1QB, C1QTNF4, CACNB4, CAMTA2, CANT1, CARD19, CASP7, CASP9, CATSPER2, CBX6, CCIN, CCR2, CCT8, CD151, CD180, CD300A, CD81, CD86, CD9, CDCA7, CERK, CERS2, CFLAR, CHKA, CHST12, CHURC1-FNTB, CLIC4, CLN8, CMKLR1, CNTRL, CORO1C, COTL1, CPNE1, CRAT, CREBRF, CSF1R, CST3, CSTA, CTSA, CTSB, CTSC, CTSD, CTSK, CTSS, CTSW, CTSZ, CYBA, CYP27A1, CYTH4, DAAM1, DAPP1, DCAF7, DCAKD, DCLRE1B, DDB2, DDI2, DDX60L, DGLUCY, DHRS3, DHX58, DMAC2, DNAAF11, DNAJC16, DNAJC18, DNAL4, DNTTIP1, DOCK4, DOCK8, DOP1B, DPEP2, DPYSL2, DSTN, DUS2, DUSP18, EBPL, EIF2B2, ELOA, EMC8, EML4, ENTPD1, ETV7, EVI2A, EVL, EXO5, F11R, FADS1, FADS2, FAM216A, FDFT1, FKBP9, FMNL3, FOLR3, FRMD4B, FTH1, FUT7, GAPDH, GCC2, GDF3, GDPD3, GIT2, GLIPR2, GLT1D1, GLUL, GNA12, GNAO1, GOLPH3L, GPA33, GPBAR1, GPN3, GPR146, GPR160, GPX1, GRAMD1A, GSK3B, GSN, H1-3, HACD3, HCST, HDDC3, HIVEP3, HK2, HLA-DQB1, HLA-DRB5, HM13, HOMER2, HORMAD1, HPS4, HS1BP3, HTR2B, ID3, IFI30, IFITM10, IFITM2, IFITM3, IFNGR1, IFNGR2, IL10RA, IL4R, INF2, INO80E, IRF7, ISCA2, ISG15, ITGB2, ITGB7, ITIH4, ITPR2, ITPR3, ITSN1, JADE2, KCNN4, KIF1B, KLF5, KRT40, LAMB2, LAMTOR4, LAP3, LAT2, LCLAT1, LCMT2, LIMK1, LITAF, LOXL3, LPGAT1, LRMDA, LRRC37A, LRRC4, LST1, LY6E, LY9, LYL1, MADD, MAN2A2, MAP3K11, MAP3K9, MAP4, MAPDA, MAPK3, MAX, MEAF6, MERTK, MGAT4A, MICA, MINDY2, MINK1, MKNK2, MORC3, MOSPD3, MPI, MPO, MROH6, MRPL53, MSH6, MTCH2, MTUS1, MVB12B, MYH9, MYL12A, MYO1C, NAGA, NAPRT, NCF2, NCF4, NCKIPSD, NDUFB3, NECAP2, NEK6, NELFCD, NF1, NINJ2, NLE1, NMI, NMRK1, NOC2L, NOL4L, NPC2, NPDC1, NR1H3, NRBF2, NRROS, NSA2, NSUN2, NTPCR, NUP160, OAF, OSBPL1A, P2RY12, PADI2, PAG1, PARP1, PARP14, PATL2, PELI2, PFKFB3, PGD, PHETA2, PHF11, PHYHD1, PIDD1, PIGC, PIGQ, PILRA, PILRB, PIP5K1A, PITPNA, PLA2G15, PLEC, PLEKHO1, PLXNB2, PMS2, PNKD, POC1B, POLR2L, POU2F3, PPARD, PPFIA4, PPIL3, PPM1M, PPP2R5A, PRAG1, PRDX2, PRDX3, PREX1, PRKAR1A, PRKCD, PRKCH, PRXL2A, PRXL2B, PSAP, PSMB8, PSMB9, PSMD4, PTK2, PTP4A3, PTPA, RAB40C, RAD51B, RAD51C, RAD9B, RALGDS, RALGPS1, RASA3, RASGRP3, RASSF2, RASSF4, RBM43, RBMS1, RCBTB1, RCSD1, RERE, RFC2, RGS10, RHOC, RMI2, RNASEH2B, RNASEH2C, RNASET2, RNF166, RNH1, RPA1, RRBP1, RRM1, RRP7A, RWDD2B, S100A13, SAT2, SCD5, SDC3, SEMA4C, SERHL2, SERPINE2, SERPINF1, SERTAD3, SETDB1, SFT2D2, SFXN2, SH3BP2, SH3GLB2, SHLD1, SIDT2, SIK3, SIPA1, SIPA1L2, SLC15A4, SLC16A1, SLC22A4, SLC22A5, SLC25A39, SLC35H1, SLC39A13, SLC66A3, SLC68A1, SLC6A6, SLC7A6, SLC7A7, SLFN12L, SMAD1, SMCHD1, SMDT1, SMG7, SMOX, SMPD2, SMYD4, SNAI3, SNAPIN, SND1, SNRPC, SOS2, SOX15, SPAG7, SPATC1, SPDL1, SPINT1, SPRYD3, SRRD, SRSF10, SSBP4, SSR2, ST6GAL1, ST7L, STARD10, STAT6, STING1, STOM, STON2, SUPT4H1, SUSD3, SVIL, SYS1, SYT11, TAGLN, TAP2, TAPBP, TAPBPL, TBC1D13, TBC1D14, TBC1D8, TCEA3, TCIRG1, TCN2, TCTN3, TEFM, TFIP11, TG, TGIF1, TGOLN2, THEMIS2, TJP2, TM6SF1, TMA7, TMBIM1, TMEM245, TMEM258, TMEM50B, TMEM63A, TMEM80, TMEM86A, TMEM87B, TNFAIP6, TNFRSF14, TNFRSF1A, TNFSF12-TNFSF13, TNPO3, TRIM37, TRNP1, TSGA10, TSLIG3A, TSPAN14, TSPAN32, TSPAN4, TSPO, TTC24, TTC39C, TTC9, UAP1L1, UBA7, UCP2, ULK3, ULK4, UMPS, UNC79, VASH1, VAT1, VCPKMT, VPS8, WDR6, WDR81, XBP1, XRRA1, ZBTB40, ZC3H3, ZC3H4, ZC3HAV1, ZDHHC18, ZFAND2A, ZFP36L1, ZNF337, ZNF589, ZSCAN25
Column: NIHMS658091-supplement-Supplemental_Table_6.xlsx-incEnhQtls_3_3_1_tab-Gene
Caption: quantitative trait loci (eQTLs) in CD4+ T-cells and CD14+ monocytes25,26 (Extended Data Fig. 6, **Supplementary Table 6**)  Supplementary Table 6. Immune eQTLs that functionally annotated mouse enhancer orthologsEvery row contains a SNP/gene pair along with P value that was annotated as an eQTL in the literature40,41 and overlaps the human region orthologous to a mouse enhancer that increases consistently in the CK-p25 model. SNPs that implicated in the AD GWAS meta analysis6 are also highlighted

Genes (6): ACTB, AIF1, CD14, CST7, CX3CR1, SPI1
Column: NIHMS658091-supplement-Supplemental_Table_8.xlsx-Sheet1-Primer_Sequences_used_for_qPCR
Caption: quantitatively amplified on a thermal cycler (BioRad) using SYBR green (Biorad) and gene-specific primers (**Supplementary Table 8**)  Supplementary Table 8. Primer sequences for qPCR

Genes (28): ABCA1, ABI3, ANKH, ARHGAP45, BIN1, CADM1, DOP1B, EFHD2, ELL, HLX, INPP5D, MED12L, MINK1, MVB12B, PFKFB3, PICALM, PITPNA, RNF114, RRBP1, SCIMP, SLC39A13, SMOX, SPI1, SSBP4, SUPT4H1, TICAM2, UBE2L3, ZNF710
Column: NIHMS658091-supplement-Supplemental_Table_7.xlsx-gwasHitReg_3_3_tab-Unnamed_19; NIHMS658091-supplement-Supplemental_Table_7.xlsx-gwasHitReg_3_3_tab-Unnamed_20
Caption: utilized the epigenomic annotations of increased-level enhancer orthologs to gain insights into AD-associated loci (**Supplementary Table 7**)  Supplementary Table 7. Annotation of AD GWAS Loci with enhancers that change in the mouse modelList of all AD GWAS SNPs6 that overlap the orthologs of regulatory regions that increase in the CK-p25 mouse model. Certain features of the mouse regulatory regions including the category of change temporal dynamics (category), the ensembl ID of gene with the closest transcription start site (closest tss), and its symbol (symbol), are annotated. Also provided are basic features of the mapping of this feature to human, including the genomic coordinates and the percentage of the region that mapped from mouse to human. For the human SNP, annotated are the position, the distance to the nearest protein coding gene, the gene’s ENSEMBL ID, and a description of where the SNP lies (location). Haploreg71 was used to find SNPs in LD that lie in protein coding regions and is presented in the following format: linkage disequilibrium, gene symbol, type of mutation. Missense variants are highlighted in red. Each SNP is annotated based on Roadmap enhancers in CD14 immune cells, the adult hippocampus, and male fetal brain

Paper: PMC4530583
